Paper: PMC9605288
Source: Rummagene, which extracts columns of genes from supplementary tables. Genes are given as human symbols even where the study used another organism, and not in the table's order.

Column: pone.0276309.s010.xlsx-Suppl_T9-Unnamed_1
Caption: **S9 Table**  Genes that mapped to genome regions on BTA4 (70.2–71.3 Mb), BTA5 (10.0–19.7 Mb), BTA20 (10.0–19.9 Mb, and 20.0–22.7 Mb) and BTA25 (0.5–9.2 Mb).(XLSX)  Click here for additional data file
Genes (81): ACSS3 ACTBL2 ADAMTS6 AK6 ALX1 CBX3 CCDC125 CCDC59 CCNB1 CDK7 CENPH CENPK CREBBP CWC27 CYCS DEPDC1B DIMT1 DNASE1 ELOVL7 ERBIN ERCC8 GAPT GPBP1 HNRNPA2B1 HTR1A IFT38 IPO11 KGD4 KIF2A KITLG LRRIQ1 MAP3K1 MARVELD2 MEFV METTL25 MIER3 NAA60 NDUFAF2 NFE2L3 NLN NLRC3 NPVF OCLN OR1F1 OR2C1 OSBPL3 PDE4D PIK3R1 PLK2 PPFIA2 PPWD1 RAB3C RAD17 RGS7BP RNF180 SETD9 SGTB SHISAL2B SHLD3 SLC30A5 SLC6A15 SLX4 SNX10 SREK1 SREK1IP1 TAF9 TIGD7 TMTC2 TRAP1 TRAPPC13 TRIM23 TSPAN19 ZNF174 ZNF200 ZNF205 ZNF213 ZNF263 ZNF597 ZNF75A ZSCAN10 ZSWIM6

Column: pone.0276309.s010.xlsx-Suppl_T9-Unnamed_2
Genes (84): ACSS3 ACTBL2 ADAMTS6 AK6 ALX1 C16orf90 CCDC125 CCDC59 CCNB1 CDK7 CENPH CENPK CREBBP CWC27 DEPDC1B DIMT1 DNASE1 ELOVL7 ERBIN ERCC8 GAPT GPBP1 HNRNPA2B1 IFT22 IFT38 IPO11 KGD4 KIF2A KITLG LRRIQ1 MAP3K1 MARVELD2 MEFV METTL25 MIER3 NAA60 NDUFAF2 NFE2L3 NLN NLRC3 NPVF OCLN OR1F1 OR2C1 OSBPL3 PDE4D PIK3R1 PLK2 PPFIA2 PPWD1 PRKRIP1 RAB3C RAD17 RGS7BP RNF180 SETD9 SFT2D1 SGTB SHISAL2B SHLD3 SLC30A5 SLC6A15 SLX4 SMIM15 SNX10 SPMIP4 SREK1 SREK1IP1 STMN1 TAF9 TMTC2 TRAP1 TRAPPC13 TRIM23 TSPAN19 ZNF174 ZNF200 ZNF205 ZNF213 ZNF263 ZNF597 ZNF75A ZSCAN10 ZSWIM6

Column: pone.0276309.s010.xlsx-Suppl_T9-Unnamed_3
Genes (5): CDK7 ERCC8 KITLG PDE4D TMTC2
